Paper: PMC10703927
Source: Rummagene, which extracts columns of genes from supplementary tables. Genes are given as human symbols even where the study used another organism, and not in the table's order.

Column: 41531_2023_Article_599.nxml--Gene
Caption: (gnomAD overall allele frequency [AF] <0.01) deleterious variants in 74 disease-associated genes (Supplementary Table **2**)  Rare deleterious variants detected from exomes of Caribbean Latino PD patients in New YorkBIN1CSF1RDNAJC6MAPTTREM2CTSBBST1COBL (stop)*COBL**
Genes (8): BIN1, BST1, COBL, CSF1R, CTSB, DNAJC6, MAPT, TREM2
